Paper: PMC11037516
Gene lists read by software from the paper's tables and supplementary files (Rummagene). Names were converted to human gene symbols, whatever the organism studied; row order is not kept.

Column: TORMJ-17-E187430642308160.nxml-Table_1-Gene_Name_Ref
Genes (30): FST, LGALS3, FN1, PTGIS, EDN1, INHBA, EDNRB, COL1A1, MMP9, TIMP1, PDE5A, PPARG, VEGFA, TGFB1, PPARA, TNF, PPARD, CCL5, NOS3, CCL2, SLC33A1, ID1, NPPB, ECE1, EDNRA, NPPA, MMP2, COL3A1, IL6, NOS2
